Source: Rummagene, which extracts columns of genes from supplementary tables. Genes are given as human symbols even where the study used another organism, and not in the table's order.

Genes (12): ADAMTS6 CENPK CWC27 DIMT1 LRRC70 NLN PPWD1 SGTB SHISAL2B SREK1IP1 TRAPPC13 TRIM23
Column: v1.xml-Table_IV-Unnamed_1

Paper: PMC4851708
